Paper: PMC12595897
Source: Rummagene, which extracts columns of genes from supplementary tables. Genes are given as human symbols even where the study used another organism, and not in the table's order.

Column: 12859_2025_6295_MOESM1_ESM.docx-1-Target
Genes (15): ADRA2A ADRA2B ADRA2C CYP3A4 DRD1 DRD2 DRD3 DRD5 HTR1A HTR1B HTR1D HTR2A HTR2B HTR2C HTR7

Column: 12859_2025_6295_MOESM1_ESM.docx-2-Target
Genes (15): ADRA1A ADRA1B ADRA1D ADRA2A ADRA2B ADRA2C ADRB1 ADRB2 DRD2 HTR2A KCNH2 MAOA MAOB SLC6A2 SLC6A3
